Paper: PMC6428805
Source: Rummagene, which extracts columns of genes from supplementary tables. Genes are given as human symbols even where the study used another organism, and not in the table's order.

Column: 41598_2019_41552_MOESM2_ESM.xlsx-19_02_14_string_v10_5_topology-Table_S3_The_topological_measurements_ofPPI_network
Caption: edges. The results of the topological analyses of each node were list in Table **S3**  Table S3
Genes (111): CREB1, PRKCD, SMAD3, PDHX, STAT4, MYB, MAPK8, ARHGAP35, ATIC, PGAM4, ESR1, NT5C1A, GTF2B, MAPK3, HLA-DPA1, DVL2, PGAM1, MAPK11, BPGM, ETS2, GATA2, JUN, GNAQ, PCK1, SP1, JDP2, GNA15, NT5C2, ENO3, PRKCB, DUSP1, PDHB, GMPS, IKBKB, SMARCD1, BATF3, CEBPA, HRAS, GMPR2, PDHA1, CTSL, PDPK1, EGFR, DOK2, NT5E, HLA-DRB5, CEBPD, MAPK1, PKM, HCK, ETS1, GNA14, ENO2, ATF1, RELA, LCK, GNA11, RGS3, ATF3, ITPA, CSK, DOK1, MAFB, RBBP4, EPHB2, SMARCA4, NR3C1, HLA-DRA, GMPR, PDK1, CD74, HAT1, IMPDH2, NFATC2, PKLR, DLAT, EGR1, FOSL2, IMPDH1, FOSB, MAPK10, MAPK14, COPS5, RBBP7, PDGFRB, HLA-DMB, KAT2B, SMARCB1, SHC1, CEBPB, ATF2, EPHB3, SRC, RASA1, GSK3B, FOSL1, CREBBP, FOS, YES1, CHUK, MAPK9, NT5C1B-RDH14, AURKB, PGAM2, HLA-DRB1, NFE2L2, RPS6KA1, HPRT1, CEBPG, RACK1, EP300

Column: 41598_2019_41552_MOESM3_ESM.xlsx-19_02_14_string_v10_5_topology-Table_S5_The_topological_measurements_of_PPI_network_with_co-expression
Caption: the giant component of the PPI network with co-expression interactions (Fig. S1; Tables S4, **S5**)  Table S5
Genes (111): GMPS, GNA15, MAPK8, RGS3, NFATC2, SMARCD1, JUN, ARHGAP35, HLA-DRB1, PGAM1, DVL2, GAPDH, NT5E, BATF3, EPHB3, PKLR, CTSL, MAPK10, PGK1, NT5C1B-RDH14, HLA-DMA, GPI, DOK1, YES1, NT5C1A, HRAS, DLAT, RBBP4, HLA-DQA2, CEBPA, NT5C2, CTPS1, ITPA, HLA-DRB5, FOS, PGAM2, HLA-DPA1, CD74, JUNB, CHUK, PDK1, HAT1, JDP2, COPS5, PRKCB, GMPR2, IMPDH1, DUSP1, RBBP7, SMARCA4, PRKCD, HLA-DRA, SMARCB1, MAFB, ATF2, CEBPD, EPHB2, GNA14, CAD, ENO2, IMPDH2, MYB, PDHX, CEBPB, HLA-DMB, PDHB, GNAQ, GNA11, PNMA8B, PGK2, NR3C1, GAPDHS, CEBPG, PGAM4, DOK2, FOSL2, STAT4, GSK3B, IKBKB, BPGM, KAT2B, GMPR, ATIC, ENO3, TPI1, MAPK9, CPS1, EGR1, EP300, HLA-DPB1, ESR1, MAPK14, FOSL1, CREBBP, FOSB, PDPK1, ETS1, PKM, MAPK1, SRC, PCK1, CTPS2, CREB1, HPRT1, MAPK11, ATF3, RELA, ETS2, SP1, RASA1, PDHA1

Column: 41598_2019_Article_41552.nxml--Name
Caption: for the KEGG pathways52 of alcoholism (ARAF, ATF2, BRAF, CREB1, CREB5, FOSB, HDAC1, HDAC2, HDAC**3**)  The proteins in the 2nd extended PPI network involved in the KEGG pathways of alcoholism, amphetamine addiction, and cocaine additionARAFATF2BRAFCREB1CREB5FOSBHDAC1HDAC2HDAC3HIST2H2BEHRASMAPK1MAP2K1MAPK3RAF1SOS1FOSJUNNFKB1RELA
Genes (20): MAPK3, NFKB1, HRAS, RELA, MAPK1, MAP2K1, BRAF, HDAC2, FOSB, ATF2, CREB1, CREB5, HDAC1, FOS, JUN, SOS1, HDAC3, ARAF, H2BC21, RAF1
